Gene lists read by software from the paper's tables and supplementary files (Rummagene). Names were converted to human gene symbols, whatever the organism studied; row order is not kept.

Genes (8): ETS1, GAPDH, HOXA13, ING5, NF1, RET, RUNX2, SOX7
Column: fphys-12-626248.nxml--Gene
Caption: (Takara). The primer sequences were obtained from OriGene Technologies (Beijing, China) and listed in **Table 1**  Primer sequences for RT-qPCRETS1miR-128HOXA13RUNX2OCN (BGLAP)OSX (SP7)miR-125amiR-21NF1RETSOX7ING5GAPDHU6

Paper: PMC7965964
